Paper: PMC7796112
Gene lists read by software from the paper's tables and supplementary files (Rummagene). Names were converted to human gene symbols, whatever the organism studied; row order is not kept.

Column: ijms-22-00430.nxml--Gene
Caption: key functions in cellular metabolism. As mentioned above, many flavoproteins associate with cellular membranes (**Table 1**)  Human flavoproteins discussed in this reviewAIFM1AIFM2CYB5R1-5DLDGSRNQO1NQO2PORSQLETXNRD1
Genes (9): AIFM2, TXNRD1, POR, NQO2, AIFM1, SQLE, DLD, GSR, NQO1
